Gene lists read by software from the paper's tables and supplementary files (Rummagene). Names were converted to human gene symbols, whatever the organism studied; row order is not kept.

Genes (9): ABCA3, IL2RA, NOD2, PRF1, TERT, TGFB1, TNC, VDR, VWF
Column: bay053_supp.docx-2-DCGs
Caption: the gene-disease association databases such as KEGG, GAD, OMIM, GHR, CTD, DISEASE and GeneCards (**Supplementary Table S1**)  Click here for additional data file

Genes (12): BDNF, CAV1, CCN2, CXCL12, ELMOD2, FBN1, FGF2, HMGA2, HOXA5, IL6, STAT3, VDR
Column: bay053_supp.docx-3-DCGs
Caption: the gene-disease association databases such as KEGG, GAD, OMIM, GHR, CTD, DISEASE and GeneCards (**Supplementary Table S1**)  Click here for additional data file

Paper: PMC6007225
